Paper: PMC12361757
Source: Rummagene, which extracts columns of genes from supplementary tables. Genes are given as human symbols even where the study used another organism, and not in the table's order.

Column: mmc1.pdf-9-HUGO_symbol; mmc3.pdf-20-HUGO_symbol
Genes (15): EP300, ROBO2, APC, CYLD, TP53, AMER1, SMARCA4, DICER1, CTNNB1, LRP1B, KRAS, ARID1A, GRIN2A, MYH9, FBXW7
